Source: Rummagene, which extracts columns of genes from supplementary tables. Genes are given as human symbols even where the study used another organism, and not in the table's order.

Genes (883): BYSL GDF15 GABRE SCUBE3 TDO2 LGSN TONSL GYG2 MAP3K13 GSDMC KIF2C FAM241B HECW1 LAD1 FEZF1 AGA LRAT ROS1 TRIM46 MEX3A PAPPA BCL11A NECTIN4 PLA2G10 CEACAM6 CLDN1 ARHGEF19 RHOBTB2 SPIB MCMDC2 SNRNP25 TBC1D3 BCO1 FCMR ST14 MYO16 MMP7 RASGRP1 SPINK5 RRH DHDH FUT8 SARS2 PABPC1L C1orf53 CHTF18 FCRLA B4GALNT3 GJB1 KCNK1 GPR39 UBE2C DPH2 SLC2A11 SLC67A1 TMEM177 TNFRSF13C TRIM2 FAM53A CLNK AQP7 PIP5K1A UPK3BL1 SKA1 TMEM59L TMC4 STK26 DCXR KIAA1958 KHDC1 PLPP2 SPP1 RHBDL2 CCL18 ZNF239 TIMP1 TMEM156 SEZ6L2 CCR4 ENTPD3 MMP17 IYD CNR2 ANO9 SLC33A2 RTN4RL2 CD207 PDIA4 MMP15 CCR6 CD1A PIM2 SYT2 ZNF726 CCNF CATSPERB EPHB2 FRMD5 KIF4A ICA1 BANK1 ZNF774 CTSE PIGW ACHE PLA2G4E ACE2 AKAP1 KIF20A UNC13C CD1C ZDHHC9 CHRDL2 PDIK1L RPGRIP1 CRACR2B ATP13A4 MESP2 ALKAL1 H3C3 CCDC167 SLC35F2 P2RY10 NOS1AP CDCA2 ZNF117 DLX4 THSD7B CISH KASH5 SRRM2 ST6GALNAC1 NUSAP1 CD180 FGD6 CDKN3 LTB TMEM91 ADAM12 SH2D3A MUC21 MAL2 TMEM163 GUCY2D BHMT2 KLK13 GPR160 GCNT3 SPIRE2 EEF1A2 SLC46A1 CDC20 GAL3ST1 KCNC3 KPNA2 CR2 ESR2 TLCD1 TNFRSF13B H2BC17 GK CEP55 TUBB3 PCLAF NEK2 H3C12 BUB1 RNF148 CLSPN SLC50A1 CRABP2 MMP11 CD27 CST2 SCG5 SLC29A2 AP1M2 PRSS50 AGR2 PTK7 MRPS25 KCNN4 SFN NDUFC2-KCTD14 ABCB4 RDH10 DPP10 TANC2 CEP72 HSF4 ASPHD1 NUP210L HOXB7 ABCA4 TMC5 CPT1B MMP16 CKMT1B RNF207 GLS2 PTK6 NME1 TKT KICS2 CCNA2 MTFP1 BIRC7 CDC45 TLR10 GLCCI1 GPT GOLGA7B DIRAS1 MYO18A CPXM1 OTOL1 TRIM6 CPNE7 MST1R STEAP1 ZBTB18 SP5 SLC22A3 PLD5 STAP2 CYP2B6 SMIM24 IL13RA2 CLUL1 DAP DNAJC22 GLOD5 KIF26B ORM2 FCRL1 SLCO5A1 ARSL SATB2 PRR19 COXFA4L3 LRG1 ADGRF1 ERV3-1 COL27A1 GCAT H2AC4 PIP5KL1 GFRA3 CBARP NCMAP SYVN1 IL36R CYP27C1 TSSK1B CD79A PKHD1 TMPRSS6 WFDC2 ABCA12 LPCAT1 MANEAL MAGED4 FOXA3 ITGA11 B3GNT8 CLCNKB RAD54L DPP4 IL23A SCTR GTSE1 CXCL17 PON3 DMRTC1 RGMA DCST2 ARHGEF16 CES3 SHISA4 STX1A EPS8 TOX3 FOXP3 GFUS SERTAD4 DEPDC1 HMMR CCL19 NOL4 IGFBPL1 DGKI REEP6 CIROZ PRR15L KCNK5 PAX5 RAB15 ZNF281 CAMK1D ATP1B1 RASSF7 LYPD3 SLC5A3 PCNX2 CBLC SUSD4 TSPAN10 CAMSAP3 HPN NPC2 MMP9 GLB1L3 KDF1 CBX8 PTP4A1 HSD17B7 SULF1 RBP5 MNX1 GALNT10 DGAT1 FAAH2 FAP PIGM MMP1 ELF3 CPNE5 TMEM79 BIRC5 C16orf89 COL3A1 ZSCAN31 ZNF750 RAB25 KIF1A LRRC8E RRM2 CAPN12 LRRC52 BCL2L14 BSPRY CCSER1 MMP24 GGCX NAPSA CSPG5 FGF11 MAPK13 ACSM3 CFI TNFRSF17 THBS2 CACNA1F AP1AR DLGAP5 CP WNT3 SPAG5 GPR82 PYCR1 PAH MAGED4B LRIG3 ZWINT BEX2 EHF ACP6 ADAMTS16 BLNK PCP4 POSTN IGFL2 RGS7 F2RL1 ADAM28 LGR4 RORC ARHGEF39 CDCA7 LAPTM4B ESRP2 CELSR1 SAMD10 KCNH8 ZNF692 H3C15 PRRC1 NAV2 SLC35F3 PPM1J NCCRP1 DROSHA CXCR5 TAF2 SHISAL2A ANLN ERICH6B CDH15 NIBAN3 PRSS22 PNOC FDCSP CARMIL3 B3GNT3 SGPP2 PRODH PLD3 PAQR6 HS6ST2 FBXO2 CREB3L4 GALE EFNA4 LEMD1 TIGD1 RAC3 PTTG1 IVL SLC17A9 GRTP1 LDAF1 CACNB1 WNT10A PNMA2 SLC2A5 GOLGA6L9 ATP6V0D2 AP1G2 SALL4 SPRED3 MELTF SYT16 CCDC169 MACC1 FCRL5 WDR62 XYLB FAM20A IL17RE VPREB3 ELAPOR1 TMEM184A SACK1A HOXD4 FAM111B XPR1 IL22RA2 ZNF215 CHSY3 PCP2 SULT1C2 PSAT1 COL10A1 CCDC198 ADAMTS14 SCUBE2 CCNB2 ARHGEF38 OVGP1 TIMELESS SLC41A2 DPEP1 TTC24 ELMO3 SLC47A1 PODNL1 ITGB6 FBXL8 BAZ1A CHI3L1 PLEKHG6 TBC1D24 CDKL2 BCAT1 TEDC2 TFAP2C PMEL C2CD4A TMEM69 CCNJL TTK PEDS1-UBE2V1 CCL22 CLEC17A PLA2G12B C9orf152 MGST1 CD19 ANXA2R ABCA7 SEC11C MLPH ASPM CACNA1I FOXM1 GOLM1 FUCA1 DGKA ONECUT1 CHML CNFN ZNF280B TNNI3K TMEM132D POU2F3 UGT8 THY1 E2F5 MSI2 CHRNB1 RCC1 MUC22 RNASE2 SORCS2 BMP8B ATP11A RBPMS SLC26A9 RHBDL1 RAI14 DRAM1 TMEM92 LRP8 CILP2 CD28 CCL13 CLDN7 OVOL1 DEPDC1B MPZL2 GSDMB GPRC5C LARGE2 KRTCAP3 SYT7 MUC1 ENTPD8 SMPDL3B MYBPC2 SLC39A4 TEKT5 AGL TOX PRRG2 SLC16A7 TMEM54 TIMD4 TYMS BCL2L15 TMT1B SLC1A7 HAS3 COL17A1 BLK LAMA1 RAB42 ITPRID1 XKR9 KCND3 PLSCR2 OPLAH SCGB3A2 SFXN2 PODXL2 ASS1 SLC52A2 WFDC3 CLPTM1L COL19A1 TMEM132E NHSL3 CLIC6 CCL17 ST3GAL5 PCSK1N ELF5 OCIAD2 ANXA9 PON1 EXO1 INPP5J ESRP1 YY2 DERL3 GGT5 PROM2 PLPPR1 SLC5A2 SLC28A3 GLMP ZDHHC16 THBS4 STEAP3 CLDN4 PLK1 SIX4 STK36 ELFN2 LY96 MELK GRID2IP CEACAM1 SYNE4 GABBR2 FAXC BEND3 BMP8A VDR WNT7B ETNK2 GRB7 UNC5CL GREB1 KBTBD12 FBXO16 SOWAHB NCAPG SLC30A3 PAFAH1B3 ECE2 ATAD3C MROH6 INAVA LGI2 ALG3 SOX4 ENC1 ESPL1 IQGAP3 CEP15 CXCL13 COQ10A PLEKHG4 ABCB9 ABCB6 CKS2 C1orf210 ORM1 SIRPG CTSK RBBP8NL TRAF4 HLA-DOB COCH DPAGT1 CIT SLC7A10 NT5C1A AIM2 PLA2G2D STK32A PIGR SCNN1A SLC25A10 ACAD8 HKDC1 PNMA8A ABAT RAB19 STAP1 KHDC4 IL17REL C16orf96 SAP25 KSR2 TMPRSS4 HSPE1 MR1 CDCA3 GPT2 H3C14 XDH PTCHD1 SGK2 NUDT17 C1orf116 CYP27B1 CPSF6 KIF18B MALL FNDC10 CENPF BMF GGCT KCNQ3 H2AC14 CRYM AP3B2 KCNMB3 KRT80 SRCIN1 PARM1 CST4 TMED3 RHPN1 PLEKHN1 TNFSF15 CLDN3 CEACAM5 ERICH6 SGO1 PLEK2 CDC6 C1orf226 LCN12 SNTB1 FUT3 HJURP GEM CTHRC1 TICRR CH25H CAPN8 CDH20 IL11 STEAP4 ALPK2 MKI67 PRSS16 CKMT1A ERCC6L TPBG PLA2G7 FASTKD3 METTL1 RAP1GAP ATP6V1C2 HNRNPU EFNA1 MZB1 IGDCC4 MTRR GARIN5A PC JMJD7-PLA2G4B EPHX3 LDLRAD2 SLC35G1 SBK1 NAP1L2 TBC1D30 TPX2 POLR2M SPINK1 AQP3 C6orf141 GOLGA6L1 ABCC3 FCRL2 TMEM175 RALGPS2 SDC1 DLX3 GPR137 PPP1R1C MTBP SPDEF PKP3 CXCL14 OTUB2 XAGE1B COMP BMP3 ORC6 C5orf34 ASF1B SLC22A31 KIF12 CD1E DOK5 FNDC1 CDH3 BICDL1 CCR7 CCR8 TFCP2L1 FA2H GRHL1 MAP3K9 MAMDC4 RNF43 SEL1L3 CASQ1 ADAMDEC1 RNASE1 PTGES SLC29A4 TNFRSF9 XAGE1A NELL1 SERINC2 TIFAB IL37 ETV4 CRLF1 HSPA5 SUCNR1 HSH2D P4HA3 ADM2 C5orf63 ASCL5 ARHGAP8 DNAH14 GNAO1 MESP1 RHNO1 CHRNA1 LAMP5 MTUS1 LY9 HMGB3 VSIG1 PKMYT1 CLCNKA RASAL1 KIF14 SLC4A3 STK39 GRIP1 UBE2T LMO3 EGF EPHA10 MAP7D2 GALNT7 TTC39A SLC26A6 TXNDC17 LEF1 MS4A1 TDRKH ZNF710 HABP2 TCF7 SLC7A11 CST1 MYBL2 CACHD1 CNNM1 DGAT2 XRCC2 TSPAN5 NHS EFNA3 SPTBN2 TMEM278 ECT2 MBIP CHRNA6 BAAT HOXD1 SLC44A5 SERPIND1 CHIT1 UTP25 WNT4 MTTP EARS2 CARMIL2 TOP2A SMC4 SLC16A10 S100B IGSF9 FUT2 RAB26 FERMT1 PHLDA2 BICDL2 SRD5A1 NDC80 TNFRSF25 ZNF816-ZNF321P VWA2 DEPTOR GOLT1A COL1A1 MINAR1 ACSL5 FCER2 DESI1 ANKRD22
Column: NIHMS1795993-supplement-2.xlsx-Sheet1-Differentially_expressed_genes_between_pNS_nodules_and_normal_lung_adjp_0_05_two-fold
Caption: increased by at least 2-fold in pNS nodules versus normal lung tissue (Figure 1A; **Table S2**)

Genes (874): CEBPB ST6GALNAC5 EMCN CRIP2 ZNF598 CNTFR ART1 CA4 ADIRF ARHGEF10 MGAM SLCO2A1 HLX HECW2 BRD3OS NEURL1B ARID5A BCHE H2AJ HEG1 SMAD6 OGN KCNK3 GPM6B CSRNP1 NKG7 LSMEM2 ID3 GALNT18 TBX3 USP6 CITED4 ACTC1 INMT KCNH6 PLA1A NTNG1 CDKN1C RAMP2 TINAGL1 PCDH10 CSRP1 CACNG4 FGFR4 FEZ1 GJA5 CCL15 C1orf198 MATK FRMD3 GIPC3 IHH RARB PCDH12 DACH1 CCL3 CLIC5 MAL LRRC32 TNFSF12-TNFSF13 RIIAD1 OLFML2A GAL3ST2 MYO1C TMEM204 ITGA2B CDH19 HYAL1 ACR FAM25C MOB4 PIM1 VIP RARRES2 CYP26C1 GPR153 NOS1 NCKAP5 SEMA3F CLEC4M C10orf67 RSPO4 LRATD1 OTC TMEM40 CCDC85A TCF21 IL20RA STON1 MPL SPOCK2 NTN1 LAMC3 C1orf115 ITGA8 CX3CL1 KRT4 TMEM100 LEPR CAVIN1 GREM2 GBP4 RXFP1 BMPR1B OTUD1 PDE1C CHST3 LGI4 MTCL3 ANO1 PTH1R KLRC2 SNCG ZBTB16 PCSK9 ADARB1 SYNE3 BMPR1A FPR2 PLAC9 KAZN CD93 P2RY8 ACTG2 HTRA3 GPR146 CALCRL ECRG4 TCAP PRDM11 DEFA3 SH2D3C ENTREP2 FIBIN ZNF676 HSPB2 FAM110D KANK2 LRRN4CL EXOSC6 DPRX FAM107A RGCC ZNF703 EFCC1 DSCAML1 RAMP3 IL12A GAS1 AHNAK SLCO1A2 EPGN ARHGEF6 HIGD1B ICAM2 CDK6 KLF4 AGER FLNC REP15 CCN5 SP6 BTNL8 ZNF208 FCAR FST HOXA5 SYN2 FREM3 SELP KCNA4 NTRK2 PTPRQ PRKG2 CAVIN3 AFF2 EFNB2 GP1BB CLEC4E AGTR1 GUCY1A2 ADH1C VWA3A MN1 TNR MXRA7 ANXA1 MT1M ANGPTL1 FGF14 DGKG SULT1C4 CASQ2 KLF17 SLIT2 GHR CIB4 LHX6 KANK3 C14orf132 GYPE ADAMTSL3 ULBP1 ADCY4 MYCBP2 JADE1 FAM162B IP6K3 LYPD6 S1PR3 FXYD6 BDNF SEMA5A EDNRB RASD2 CFAP58 TRNP1 SLC1A1 DDR2 SOCS1 SLC5A4 SOX17 TMEM178A TMEM47 REEP1 ADGRL3 GABRB2 GYPA TMEM200B SGCA TSPAN2 SLC6A4 RASIP1 DIO3 ERG CSPG4 PNMT GPIHBP1 CYGB TBXA2R TMEM158 FABP4 IDO1 MATN3 TRPC3 HSPB6 HAPLN1 CAMP GABRA2 LGALS9C PRX LDB2 ADGRE1 DPT LYPD5 CDC42EP5 CHRM2 ANOS1 SCN7A LILRA3 CXCR2 FGD5 FYB2 SHANK3 GATA2 MAMDC2 GDF10 IL33R LGI3 XCL1 GMNC CD244 ADGRG4 GRIK4 PLPPR3 PRF1 WFS1 VIT FCN3 TSPAN18 FLT1 BTNL9 GNLY ASXL2 SERPINA3 ECSCR HSD17B13 TKTL1 HYAL2 NPY5R INKA1 NEXN DNAI4 NTNG2 CXCR1 DAO CAV1 GIMAP1 GJA4 SMTNL2 PPP4R4 PPP1R36 PRRG3 KIR3DL1 KIR2DL3 KLRG2 FGR GPX3 BMP6 CHRM1 PTPRD TMOD1 FAT3 ANKRD33B SOCS2 GBP6 SVEP1 ANXA3 STC1 CD36 CDO1 AVPR2 AFAP1L1 TBX5 LY6G6F COL5A3 OXGR1 NLGN4X RRAS NUAK1 EFNB1 GP6 TMSB15A ALAS2 SLC51B JUND CNTNAP3 TENT5B RIPOR3 ADAMTS8 PCDH11X SERTM1 JAM3 ACVRL1 CCBE1 VIPR1 MEFV DEFA1 CAMK2N1 TEAD4 MSN TIE1 PKDCC CDKN1A DNAH17 TUSC1 S100A3 WNT2 PGR ATP7B RNPEPL1 CAB39L NTRK3 FGF2 DYNLT4 HIF3A DOK6 TUB CLEC1A KIR2DL1 LOXHD1 KCNMB2 DES C8B PCDH11Y HES4 LRRC18 CAV2 PADI4 APLN DEFA1B RYBP CBL NPR3 LHFPL6 FZD1 CLSTN2 DCC LIMS2 LRRC4B LIFR ITPRIP ADAM33 ARHGEF15 SLC5A1 TEDC1 CCDC85B NEU4 IL1B MYCT1 CD109 MSX1 F8 FGF10 CCDC71L HSPB3 SLCO4A1 KCNA1 NCR1 DGKK TOX2 CRACDL FOXO3 KCNMB4 MAFB GZMM GSTM1 PSCA EHD3 TRHDE GNAZ LYVE1 ABI3BP TBX2 CLDN18 CTXN1 PGAP4 GCOM1 KLF6 GPSM1 UPK3B MFAP4 GLIPR2 GRK5 CX3CR1 CCIN IL1R2 CFD GUCA2A SFRP1 ARHGEF26 HSD11B1 CLEC1B ANKRD20A1 CNTNAP3B ABLIM3 IL7R HEMGN DUXA IL18RAP TNNC1 KCNT2 ADH1A VEGFC NRN1 PRPH TMEM35A CAPS2 SOSTDC1 NRG3 GIMAP6 ADH1B G0S2 XG CLASP2 ADRA1D MT1X PPBP ADRA1B PDGFB MASP1 CCN2 ARHGAP28 VEGFD KL CDH6 ENG NKD1 EXOC3L1 MYOZ1 GFI1B GZMB CIMAP1C GATA6 CTRC C2orf72 PALM2AKAP2 ADRB1 ANO2 IZUMO1 UTS2B GPR4 GJC2 KCNJ3 LILRA5 HLA-E KLF2 SYNM GSG1L PRICKLE2 MPIG6B MYL3 ARHGAP29 SLC25A25 DYNLT2B CDKN2D APOBEC3A MT1G SULT2B1 INAFM1 CMTM5 DMRT2 IL33 CYP3A7 NES TTL SLITRK2 FCGR3B CHRM4 ST6GALNAC3 AVPR1A IL1A SCN4B MSRB3 SCUBE1 TAMALIN ADAMTS15 TAL1 FXYD6-FXYD2 JAM2 PF4 IQCN MCL1 HBG2 FHL1 ID1 LRRC71 LEFTY2 COLGALT2 LKAAEAR1 TUBB1 RBM24 EMP2 VSIR TMEM74B MAFF KLRC3 ADM DACT3 EPAS1 SOX21 RGS9 CACNA1S RSPO1 COX7A1 SH3BP5 SH2D1B FSTL3 ST8SIA6 SEMA5B ANGPTL7 IL18R1 APOLD1 COX4I2 KCNA5 CLDN5 ARHGAP6 TMTC1 BMPER C10orf95 KLRF1 PPT2 KIF26A FAM89A FOXC2 S1PR1 HLA-G C11orf96 LGALS9B GPR17 AKAP12 PPP1R14A SPTBN1 PHOSPHO1 PREX1 NHERF2 TIPE3 CLEC14A SYDE1 PALM PTPN21 TRIM58 MGAT3 ADCYAP1R1 TNNT3 WNT9A TGFBR3 SH3GL2 TCF15 SYCP2L DCAF5 MYH11 RFX7 FBLN1 KIF17 LPA PTPRB CDH13 GRIA1 INPP5A EDN3 PALD1 NOVA2 ANGPT4 ZNF705A APOL3 ASPA MME GPM6A RAB37 JUN RADIL WFDC1 DLL1 COLEC10 NMUR1 KCTD16 KCNB1 SLIT3 WNT7A ADGRL2 HIC1 STARD8 PALLD RECK CFAP161 NEURL1 C1QTNF2 PDZD4 NDRG4 ITLN2 ANKRD1 ENHO EML1 IGSF21 RASL12 HTR3C CNN1 CDC42EP2 MYL9 ADGRG3 RGS18 KIR2DL4 PDCD1LG2 SEMA3B SYNPO2L TRPC4 CORO6 EVA1B BAALC MAOB GNG11 KLRD1 PI16 COL13A1 ZCCHC8 EDA S100A12 GP9 TBX21 CASKIN2 HPCAL4 ARHGEF4 KCNJ12 TTC16 PTGIS PPFIBP1 OR5P3 ADRA1A CRYAB MYZAP MAPK4 C1QTNF1 SNCA CCNB3 CCK SASH1 PHEX FOSB LRRC49 CXCL11 MFAP5 FOXF1 MT1A SFTPC CYP26A1 VHLL ELN SCARA5 F2RL3 CD300LG PLAC8 NATD1 FZD4 KCTD15 HSPA2 LRRN3 DBH SLC13A4 THSD1 LRRTM4 SEMA3G KANK4 FIBCD1 B3GALNT1 HEY1 FXYD1 CCDC3 LIN7A RTKN2 TGFBR2 SSTR1 NDRG2 ODAM ROBO4 SOX7 CCDC141 CETP DPP6 PTPN5 STARD13 MMRN2 COL6A6 EGFL7 NXF3 PDE8B HBG1 KIR3DL2 CDKN2B FOXF2 WNT3A SRPX LMO2 ZNRF2 MMP25 TNXB LTK HBA2 JPH2 CHST2 PTGER2 ANXA8 RNF182 CCM2L CLEC3B SGCG PROK2 PREX2 TICAM2 CDH23 ACP7 TUBB6 TTLL7 PLCXD2 ZNF331 FKBP1B CTNNAL1 NOS2 CLASP1 FEZF2 SEMA6A SDHAF2 ARC CYP3A5 ARAP3 MC1R SLITRK3 TIMP4 CA3 PDE5A STX11 GJD3 THBD GIMAP8 RGS9BP FLT4 NOTCH4 HSPA12B GIMAP5 SPX FAM222A HBB ANXA8L1 PDK4 CDH5 GPC3 CSF3 FBP2 TGM2 SBSPON ROPN1L EFR3B SH3GL3 KDR PRIMA1 ZNF697 CAVIN2 ADRA2C FMO2 TMOD2 P2RY1 MAP4K5 USHBP1 GZMH NXPH3 ALOX12 LTBP4 EDN1 F10 STXBP6 FHL5 SOX18 FOXO1 IQCJ-SCHIP1 TMIE PF4V1 VWF GP1BA NPY1R S100A9 FRY FAM124A PGLYRP1 LYPD2 MYOC ADARB2 TEK IQSEC3 MYH2 TIPE1 P2RX2 CRYBG3 S100A4 JCAD S100A8 FGFBP2 PCYT1B LYL1 SLC14A1 RBP2 IGSF10 NHLRC4 KCNE1 MGAT5B DKK2 CYP26B1 KRT23 HBA1 MYRF CEBPA GALNT13 UNC119B S1PR5 C11orf91 COL23A1 TIMP3 GRM8 CORO2B PDZRN4 GSTM5 FCRL6 HAPLN2 BCL6B RFLNB
Column: NIHMS1795993-supplement-2.xlsx-Sheet1-Unnamed_3
Caption: increased by at least 2-fold in pNS nodules versus normal lung tissue (Figure 1A; **Table S2**)

Genes (305): NDC80 IPO4 GRIN2D PAQR4 H2AC11 TESMIN GPC2 EGLN3 FAM111B ETV7 UBE2T KIF11 SACK1D CXCL9 IFI44 LPCAT4 TFPI2 WT1 SULF1 HOXC6 FOXM1 SACK1B GTSE1 H2BC17 CTHRC1 WFDC3 STIL MX2 VSTM2L PSRC1 APOBEC3H CDKN3 TNNI3 PTTG1 CEP55 RFX8 SHCBP1 UPP1 H2AC17 TYMP UNC5CL BARX2 CDCA4 ITPKA PCDHGB1 AK4 VSIG1 ERO1A LY6E MYBL2 ASIC3 SRPX2 PGF MMP11 IRF7 ARHGEF39 MKI67 CCNB1 NCAPH KLRC3 P4HA3 HOXA10 HMMR PCGF6 XAGE1A DPY19L1 DEPDC1B BUB1 IGFBP3 PKMYT1 PLEKHN1 PTMS HROB VEGFA ZYG11A ELOVL6 KIF2C SRD5A3 CDCA5 AHNAK2 DRP2 ABCA12 TMPRSS11E MMP14 CCNE1 FANCA TICRR UBE2L6 IGSF21 SYCE1L PRC1 OAS1 ANGPTL4 MMP12 UBD CSMD2 PLK1 PLEKHS1 DNAJC12 MMP9 DEPDC1 HESX1 CDCA3 SACK1A SLCO5A1 TONSL FCHO1 OAS2 UBE2S OAS3 BMAL2 TNFRSF9 UBE2C LAMB3 EZH2 NMU COL17A1 KIFC1 SGO1 COL5A2 B3GNT6 H2BC11 MTMR11 STAT1 BIRC5 DCST1 ESPL1 PLOD2 IFI44L ALDOC AURKB IGFL2 TUBB3 XAGE1B TK1 RHBDF2 MUC16 SEMA5B MMP13 IQGAP3 SLC37A4 RCN3 E2F8 RACGAP1 VIL1 FAM220A CCN4 PTPRH PFKP SPP1 HAPLN3 CILP2 BATF2 IFITM1 CDCA8 GBP1 DSP CCNB2 XPR1 MCM4 H2AC4 ADORA3 IL4I1 CDA COL18A1 NPEPPS PLAUR PI15 GADD45A EME1 H2BC21 MYO7A NDRG1 WNK2 PLXNB3 KIF4A SPMAP2L FASTKD4 CENPK SKA3 CDC25C SYT12 CP B3GNT3 NEK2 H3C2 XAF1 CDT1 FAM3C GALNT6 DDX60 CDC6 RRM2 SLC9A7 RECQL4 H2AC7 XKRX PODNL1 MAP7D2 IER3 H3C15 SPAG5 GPR35 CFB BRSK1 UHRF1 RAD54L ECM1 KIF18B COL1A1 BST2 SLC4A11 CXCL10 STRA6 CDC20 TOP2A BRIP1 CCNO PLPP4 TGFA NETO1 GINS1 CENPU ANLN CACNA1E SPOCD1 SLC7A5 MX1 AFAP1L2 CCL4L1 ASPM PARP10 COL11A1 SEMA3A H2AC16 CILP SPAG4 CENPE ATF5 H2AC13 FANCG EPSTI1 ANP32E ATG9B FBXO32 TTK JPT1 NEURL1B HJURP IL12RB2 DTL GREM1 FAM171A2 CDC25A CHEK1 PFKFB4 EPYC LY75 NCAPG TNNT1 TPX2 GJB2 BEAN1 CENPI KIF14 CKAP2L MELK FGF11 TMEM132A COXFA4L3 DUSP9 LIMK1 PLAU BUB1B ACAN H3C14 H2AC14 H2AC12 ERRFI1 ADAM12 ACHE SLC2A5 NUF2 MELTF PPP1R14D THBS2 MT1H PGM2L1 ITGB7 CENPF HAVCR1 RUMY4 SLC2A1 E2F1 IPCEF1 ADAMDEC1 C1QTNF6 SLC39A4 P4HA1 DMBX1 H2AC15 GALNT14 DLGAP5 CCL4L2 PRR11
Column: NIHMS1795993-supplement-2.xlsx-Sheet1-Differentially_expressed_genes_between_Solid_and_pNS_nodules_adjp_0_05_two-fold
Caption: increased by at least 2-fold in pNS nodules versus normal lung tissue (Figure 1A; **Table S2**)

Genes (277): HMX1 CLIC5 CYP4A22 ART5 FOLR1 SCARA5 PLIN5 BEX1 CCDC116 SNAP91 SLC38A8 PRAMEF1 CHRM3 KRTAP19-7 ZNF385B PELI2 AADAC DUOXA1 ATP2C2 NEGR1 SUSD2 RHOXF2 SCN4B SELE NIM1K KCNA4 ARPP21 APOA1 CRYM GRAMD2A ESR2 RAB44 BAAT SYT16 TNFRSF19 TSSK2 ADAMTS8 EYA4 CTSH ERBB4 CERS3 RND2 PRSS12 RAB9B TENT5B FILIP1 IRX1 PGCKA1 SRD5A2 OPRPN KRTAP5-2 B3GALT2 ADGRV1 TNP2 NOS1 GPM6A SRL NHSL1 C1orf146 EPHA7 C1QTNF7 GNMT TEX13B PLA2G4F PLIN1 LGALS13 TMEM174 SPINK5 F11 XKR5 PRAMEF20 ADH1A AGER KRTAP5-11 PENK KRT26 VSIG2 OR8G5 DMP1 ECRG4 SH3GL2 ICAM4 CGNL1 CHRM2 TCEAL7 FFAR1 LYVE1 TNXB HPSE2 PIP5K1B LUZP2 DRAM1 KRT74 TMEM132D DACT2 LGR5 LHX9 TRMT9B OCA2 ROBO2 NDNF FCN2 FAM170A DRC11 CHRDL1 CWH43 DHH CRHBP OR52B2 LRRC4 SFTPD CNTN4 OR2AE1 KRTAP10-4 AQP4 CMTM2 TGFB2 FAM110D FAM184A GRIA1 CYP4Z1 TMEM132C ATP8A2 ANKDD1B MUC7 CLEC3B PAPPA LGI3 FBP2 RBP7 PRG4 FNDC7 WNT4 SAXO2 PLAAT5 OR1K1 FOXA2 SCP2D1 C9 PEBP4 TNP1 ROS1 PID1 GGTLC1 ASTN1 SNX30 KRTAP19-2 SPANXA2 ALDH3A1 SLC22A10 GRXCR1 CHGA PPIAL4A MYH2 OLFM1 GRXCR2 FABP1 SLCO4C1 INCA1 GPM6B TCEAL2 NXPE2 ACADL LRRC36 TRIM71 SAMD5 TAAR6 DCAF8L1 BRD3OS USP2 MFAP3L GPRIN2 CPLX4 RUNDC3B RTN4RL1 CBLN1 SHISA2 KRTAP5-3 BMP2 NTNG1 TACR1 MYLK3 KRTAP21-1 CCDC184 ALKAL2 GUCA2B PDZD2 KCNA7 C9orf152 LRRK2 SPANXA1 PLIN4 TGM6 NOTUM PCDH10 TMEM132B CNBD2 CLDN18 PLCD4 FREM2 IL33R DACH2 FTMT SCGB3A1 TRIML1 PTGFR ANP32D LUZP4 GKN2 ACOXL GFRA1 PRODH SELENBP1 CABCOCO1 OR1D5 CT55 DEFB103A KRTAP5-5 MRAP2 SYNDIG1L MYOC SHH OR1D4 RASGRF1 ANGPTL5 CACNA2D2 LINGO4 PTCHD1 SKIDA1 NR2E3 FGF14 SYT15 CCDC60 CFTR PKIA MLC1 KCNJ15 SEC14L3 WIF1 ERICH4 IRGC C5 MYRIP DEFB103B KLHL34 DNAJB8 TPPP3 ABCA3 ALPL PLA2G1B SERTM1 SLC10A1 SPDYE4 VEPH1 SLC16A12 FMR1NB IRAK1BP1 MYOZ3 GPRC5D CEMP1 GP2 TAS2R8 EBF3 PLA2G3 SERP2 THAP10 SCGB1C1 SPDYE8 KRT73 CCDC181 AIRE SHC3 SOSTDC1 PRM3 DPYSL5 CYP4B1 DUOX1
Column: NIHMS1795993-supplement-2.xlsx-Sheet1-Unnamed_9
Caption: increased by at least 2-fold in pNS nodules versus normal lung tissue (Figure 1A; **Table S2**)

Genes (86): ARHGEF39 NCAPG FAM111B ADAM12 BIRC5 IGFL2 BUB1 PODNL1 IQGAP3 TUBB3 ANLN SULF1 CTHRC1 H3C15 FGF11 SACK1A KIF4A UNC5CL MELTF ADAMDEC1 MYBL2 TTK SLC2A5 SPAG5 TONSL H2AC14 CILP2 XPR1 HMMR ABCA12 UBE2C FOXM1 CDC6 CDC20 SPP1 H2AC4 WFDC3 MKI67 XAGE1A COL17A1 KIF18B DLGAP5 SGO1 B3GNT3 VSIG1 RAD54L CEP55 ASPM KIF14 MMP9 ESPL1 THBS2 CENPF TOP2A NEK2 SLC39A4 TNFRSF9 HJURP PLEKHN1 CDKN3 NDC80 H2BC17 XAGE1B RRM2 MAP7D2 PKMYT1 DEPDC1 MELK H3C14 CP COXFA4L3 MMP11 CDCA3 TPX2 DEPDC1B KIF2C CCNB2 UBE2T TICRR COL1A1 SLCO5A1 GTSE1 ACHE PLK1 P4HA3 PTTG1
Column: NIHMS1795993-supplement-2.xlsx-Sheet1-Unnamed_12
Caption: increased by at least 2-fold in pNS nodules versus normal lung tissue (Figure 1A; **Table S2**)

Genes (35): MYOC SH3GL2 AGER CLDN18 CLIC5 NOS1 KCNA4 GPM6B CAV1 SCARA5 FBP2 CHRM2 GPM6A CLEC3B LGI3 MYH2 TENT5B BRD3OS ADAMTS8 IL33R ADH1B ECRG4 LYVE1 GRIA1 CDH19 NTNG1 ADH1A SERTM1 FAM110D SOSTDC1 SCN4B PCDH10 TNXB FGF14 TNNC1
Column: NIHMS1795993-supplement-2.xlsx-Sheet1-Unnamed_16
Caption: increased by at least 2-fold in pNS nodules versus normal lung tissue (Figure 1A; **Table S2**)

Genes (35): COL1A2 ACTA2 PHLDB2 MFAP2 DCN POSTN LGALS1 S100A4 NREP ELN CALD1 SPP1 CTHRC1 COL12A1 COL1A1 SERPINE2 SFRP1 SERPINH1 PPIC COL5A1 COL6A3 TNFRSF12A DES TPM2 TIMP1 RUNX1 SERPINE1 TNC FN1 MYH9 COL4A1 FST FSTL1 TAGLN CCN4
Column: NIHMS1795993-supplement-3.xlsx-Sheet1-Table_S4
Caption: gene signature of activated lung fibroblasts (Peyser et al., 2019) (list of genes in **Table S4**)

Genes (45): ANO4 LAMP5 EVI2B ACP3 CCDC102B OXTR GAL ANKRD1 CTHRC1 SLC51B PDE3B B3GALT2 ADGRG6 TBX4 SLITRK6 TMOD1 MME IGSF10 MFAP5 A2M COL11A1 TNFSF4 MCTP2 KLHL13 FGF10 SULF1 ICAM1 ST6GALNAC5 SYT14 TLR4 LPXN ITGA11 RASL11A NOVA1 CHI3L1 FLRT3 TBC1D2 COL14A1 ADAMTS8 NOX4 CLU PTPRB THBS2 BMP4 TNFRSF19
Column: NIHMS1795993-supplement-3.xlsx-Sheet1-Unnamed_2
Caption: gene signature of activated lung fibroblasts (Peyser et al., 2019) (list of genes in **Table S4**)

Paper: PMC9033258
